Gene lists read by software from the paper's tables and supplementary files (Rummagene). Names were converted to human gene symbols, whatever the organism studied; row order is not kept.

Genes (403): MPHOSPH9, TPR, CEBPA, DNAH3, PCDHA10, ITIH5, USP19, PRX, IDH2, CREBBP, PPP2R2A, PRKAR2B, C1S, MUC5B, IQCN, MTMR3, DYNC1H1, COL2A1, PRRG4, ATP2B3, ZYG11B, MROH2B, DNAH7, ADGRG4, CIT, EPPK1, APOB, PLXNA2, UGT2B4, CCNT1, PTPN11, TCP11L2, HEPHL1, PHF6, ANAPC4, AMT, CCDC18, KIAA1217, PRKD2, SCLT1, ALDH7A1, SLC4A7, KIF15, RIPOR1, KLHL18, USP9X, RAD21, DMXL2, DDR2, CCNA1, PABIR3, VPS13B, ARHGAP6, BMAL1, SPTB, MED12, GAB4, NEB, VPS26B, ASXL1, ACSF3, NCOA2, PAN2, RANBP2, PARP14, PTK2B, LAMB2, RBM11, KMT2C, PCLO, SKAP1, EDC4, PLXNA4, TRPM1, ADAMDEC1, AKAP11, SENP6, BRINP3, NBEAL1, TP53, COL5A3, BTBD10, SMG7, SUZ12, XIRP2, PKD1L2, LRP1, FLT1, GATA2, DNAH17, RAPGEF6, CACNA1E, TRIM14, COL1A1, CHL1, CUL9, VWA8, SPEN, MDN1, LRP2, NCOA6, DNMT3B, MEFV, DOP1B, DYSF, NRDE2, WIF1, EZH2, CXCL16, CACNB2, RASA1, NFU1, THRAP3, ABCA5, CELSR3, TAS2R3, TTBK1, ATF7IP, SRSF2, BIRC6, MTUS1, KDM6A, TNFSF10, PHF3, FAM13A, ACACB, CCNE2, ATP8B2, LARP1B, SMC3, FREM2, MYH13, DNAH9, ZNF253, MYCBP2, FANCI, RNF213, KRT13, SPATA31A3, CTNNA2, TCF12, SCN2A, STAG2, ADAM20, PTPRA, ABCA10, SUCLA2, FILIP1, FIG4, ZFHX4, KCNA4, MYH11, XRN1, KIT, PTPRT, UBR4, TMEM131, CNOT3, PRUNE2, IPO7, NFIX, IGSF5, CHD6, CACNA2D3, SEMA4A, PRKAA2, ZCRB1, PRDM1, NKTR, NPAS3, IQGAP3, SIGLEC1, ROS1, LRP1B, ATAD2, KIF5B, MXRA5, RYR1, PKM, TTN, AKAP9, UBR5, TEK, RALGPS2, ANKS1A, EFL1, HPS3, RNF2, NPM1, ARHGAP35, TG, FBXO7, FRYL, LAMB1, GPATCH8, SYNJ1, UNC79, KDR, RAI14, CASR, SYNE1, BOLA2, SLC26A9, DCTN1, PLOD1, GABBR1, TENT4B, WT1, VARS2, UHRF2, ADIG, CYBB, PFKM, TRPM6, SLA2, PKHD1L1, CNTNAP5, GOLGA4, HUWE1, SEPTIN4, NMUR2, TNC, NF1, LARS1, LAMA3, SLIT2, SLC43A1, SH3RF2, PTPDC1, EZR, HIVEP1, NPY2R, CELF1, ZFHX3, ADAMTS17, FAT4, VPS13C, KIF21A, ELOVL5, MUC16, ACSL3, NAA35, SPATA20, SORL1, SDK1, SETBP1, GRIK4, RUBCN, USH2A, KAT6B, MYOF, PSME4, KLHL7, PPP2R5E, TRPM3, MTFR2, SH3TC2, TACC2, FRMPD3, NLK, CSMD1, BAZ2B, LY75-CD302, AHNAK2, HIVEP3, MYLK, SMC1A, DNMT3A, U2AF1, DST, TMEM63B, CHD4, PAF1, PHACTR1, EIF5B, ADGRL4, TTBK2, TP53BP2, SPG11, ILDR1, ANK1, CSMD3, TNRC18, PRDM16, DNAH2, GRM8, VPS13D, SETD2, LNX1, MST1R, QRICH2, VWA3B, PCDHA4, RUNX1T1, PHIP, CWH43, GALNT18, IPO11, CATSPERT, ALG13, KIF1B, HMCN1, MTOR, FBN3, IDH1, CACNA1B, ADAMTS19, DNAH11, FAT2, OBSCN, GOLM1, SNRNP48, BCORL1, FCGBP, ALMS1, ELF4, KATNA1, CDH23, GBP4, EIF2S3, TLCD3B, CALR, LCOR, FAT1, PDZD2, MTA2, PDE4DIP, SFI1, PLP1, SLC16A7, TET2, DMD, CMYA5, PLCE1, PLOD2, TJAP1, GPR179, HSPA4, E2F8, APC, RYR3, BTAF1, BPIFC, PROSER1, MAP7D2, PKHD1, HERC1, EP300, CSNK1A1, DNAH10, ABCA6, PLEKHH1, STARD13, NRXN2, MTHFD1, MAP2, EPG5, NCAPH, PBRM1, PLSCR1, PKD2, GRIA3, ARL6IP1, NRAS, FLG, ITGA1, SF3B1, MUC17, DIS3, HSPG2, COL12A1, KLK3, KRAS, AHNAK, LRFN3, RAPGEF2, IFT74, GDI2, UBA1, ANK2, ST18, SCN1A, CROCC, PRPF8, NCOA3, SLC9A9, BRWD1, DDX52, ZNF423, RUNX1, DAAM2, DDX60L, RFX7, ATRNL1, DIS3L2, SUMO2, BSN, HNRNPK, ZBTB3, ABCA4, GABRG3, GMEB1, XPO4
Column: 12094_2023_3108_MOESM1_ESM.xlsx-Mutated_Genes-FLT3
Caption: Supplementary file1 (XLSX 123 KB)

Genes (607): HPSE, ITGB2, CIMAP1B, CR1, TNFSF12, JAML, KRT23, FFAR2, BCL2A1, OASL, ZNF467, SLC31A2, PDCD1LG2, C5AR2, KIF26B, TNFAIP6, ANG, NAGA, HLA-DMB, FGL2, SLCO4C1, S100A1, MPEG1, CLEC7A, TREML4, TLR7, GPER1, SDC3, LAPTM4B, LSP1, PLN, NRP1, LRRC25, CERCAM, ZFP36L1, CCL1, SIGLEC1, RAB31, UGT2B28, TLR4, GIMAP1-GIMAP5, CDKN2B, CCL24, CXCL1, SHROOM4, OAS2, HAVCR2, PFKFB4, ARHGEF10L, TMEM176A, CYP27A1, QPCT, CXCL10, RBP7, TMEM176B, UPP1, KCNE1, SAMHD1, SMPDL3A, ADORA3, SIRPB1, SIGLEC10, LILRA6, FPR2, RAB39A, PALM, S100A8, IFNGR2, RAB38, TNFRSF1B, FOLR2, APCDD1, FPR1, VDR, COL4A5, SLC16A6, GLIPR2, KCNJ2, PADI2, SORT1, LOXL1, TIMD4, ANKRD18B, SIGLEC11, C5AR1, ACP3, MX1, IL13RA1, JAZF1, PNPLA1, MCEMP1, MYBPH, ARHGAP24, TLDC2, PPM1M, CEBPB, FCGR3B, CX3CR1, CYBB, IRF8, FCAR, ASGR2, CTSB, LRP1, PID1, EDA2R, FCGRT, GBP1, C1QA, CAVIN3, SLC24A4, OSCAR, TMEM170B, FBP1, C9orf43, SCIMP, TMCC3, MYCL, SIRPB2, NLRC4, CLEC4A, ZNF703, TYMP, MS4A6A, IGF2R, KHDRBS3, CREB5, PLPPR3, METRNL, SIRPA, IFI30, NCF2, CCL3, NTNG2, FCER2, GOLGA8A, MS4A4A, IER3, CD93, ITGAM, CD101, SNX25, MMP2, IL15, S100A12, LGALS2, DPYD, VSIG4, UNC13B, RGS9BP, EPS8, GPR84, CAPN2, IL27, DGAT2, PLEKHG4, LILRB2, SASH1, GPR132, HSPA6, SMCO4, CMKLR1, ZNF711, VSIR, CLEC10A, CRISPLD2, MDGA1, LIPN, ANKRD34B, CD68, CD200R1, GPR34, LILRA1, ACSL1, OGFRL1, ADAMTS14, LILRB1, RIN1, SGSH, C9orf72, CTSL, ZNF385C, S1PR3, LPL, CAMK1, UPK3A, PLXNB1, EPCAM, KCTD12, SLC26A11, CD1A, UBE2D1, LPO, MRC1, SLC46A2, IL17RA, DOC2A, SOHLH2, AQP9, ITGB7, SLC37A2, P2RY13, CLEC4E, OAS1, VNN1, EVI2B, CRIP1, PRRT4, GNGT2, GPBAR1, IFNGR1, HTR7, MS4A7, LTK, ABI3, MINDY4, ARHGAP26, STS, NAMPT, IL17RE, S100A9, G0S2, SULF2, CDC42EP3, VIPR1, HRNR, HNMT, FAM20A, CASP5, CFP, F5, CPPED1, THEMIS2, OLFML3, IL1R2, CEBPD, TRIM7, GPRIN3, CCR5, TREM1, SERPINA1, SLC8A1, PELI1, FCGBP, ADAP2, DUSP6, SELENOP, DAPL1, ARHGEF11, HMOX1, IL1RN, KCNMB1, OTULINL, RGL1, HSPA4L, S100A4, IRX5, ITPKA, NKX3-1, BATF2, SIGLEC16, TAGLN, GIMAP1, PLBD1, CD180, SAT1, FGD2, ADAMDEC1, RNASE4, TNFSF10, HK3, CSF1R, MMP15, ZNF385A, TCIRG1, EPB41L3, CUEDC1, MYO7A, STXBP1, TLR6, STX11, C19orf38, GPR35, GASK1B, GPT2, BLNK, LY96, IL10, MICAL2, LTF, CD163, ADM2, C3, VNN2, CTSZ, UGT3A2, DHRS9, PARM1, RASGEF1B, CXCR1, S100A10, PTGFR, CST3, CKAP4, SYTL3, CTSS, RXRA, CDC42EP1, TMIGD3, C1orf162, KCNQ1, TGFBI, SHTN1, FPR3, NLRP12, PRSS57, IQSEC1, RNASE1, TBC1D2, SLC15A3, TUBA4A, APOBEC3A, ARRB2, FCGR2C, OR52K1, CD14, KYNU, IFI44L, PCSK5, BRI3, CLEC6A, EGR2, NKD1, CCR1, CRTAM, KIAA0513, FMNL2, RNASE6, SLC49A3, EHD4, HP, LGALS1, KLF4, TNFSF8, NANOS1, ANXA2, PLA2G7, CCR2, TBC1D9, PSAP, MARCO, BPI, CXCL9, LGALS3, CHST15, AGRN, FKBP15, SLC7A7, UBXN11, NUDT10, VENTX, FGR, PCBP3, PADI4, MTMR11, RCN3, FCGR2B, SECTM1, TMED7-TICAM2, CPVL, APOA2, ACVRL1, CCDC169-SOHLH2, C1QC, PTPRJ, GOLGA8B, LILRB4, FCGR3A, CD36, GOLGA8M, HCK, SRGAP1, IGFBP2, FLVCR2, CD1D, LRRK2, CTXN1, IFIT2, PTAFR, MEFV, CTSD, S100A6, ADAP1, S100A11, NINJ1, SULT1A4, LILRA4, KMO, IQSEC2, TLR8, ARHGAP31, UNC5A, C1QB, CD4, AP1S2, TICAM2, SLC11A1, LILRB5, PKIB, MYOF, GIMAP7, CD300E, EXT1, GLT1D1, CPM, MYO1E, DTX4, DAPP1, LST1, PLD2, ANXA5, TCN2, SMIM14, FFAR3, SLAMF7, LILRA5, XPNPEP2, APOBR, KCNK13, ADGRE1, NIBAN2, GCHFR, LDLRAD3, SIGLEC14, SIGLEC9, ZNF366, SGMS2, CMBL, THBS1, SLC43A2, CD300LB, CDH23, BEND6, RASSF4, PTGER1, NACC2, ADAM19, BCL6, AIM2, CTSH, LMNA, CETP, BST1, CACNA2D3, MSR1, CABLES1, RBM47, IPCEF1, ZSCAN23, MMP8, DOK2, SIGLEC7, CXCR2, MS4A4E, TMEM67, ASGR1, C2, CCR3, ME1, SLC9A9, IL10RA, IFNK, NUAK2, SHISA4, IGLON5, CYTIP, IL4I1, MS4A14, TLR5, HPD, NPL, PILRA, SLC2A6, MAFB, FCER1G, MDFI, VCAN, CYRIA, GAS7, ZNF334, OR52K2, TNFAIP2, ACSM3, EPHB3, IRF4, PLEC, TBC1D16, COTL1, STEAP4, LOC102723475, CD300C, LFNG, RTN4R, DOCK3, NT5E, ALOX5AP, SLC1A3, FLG, P2RX7, MAP1A, CPA3, FGD4, CD48, ITGAX, MSANTD3-TMEFF1, TYROBP, LEP, MUC19, RIN2, LILRA2, LYVE1, SIRPD, ORM1, NLRP1, MNDA, IGSF6, SPTLC3, CDA, TEKT2, FCN1, CCIN, ABCC3, AOAH, SMO, CARD16, FGD6, EPSTI1, CASP1, CSF2RA, ARMH2, CD86, ADM, CLEC4C, CYP1B1, ATP9A, FTH1, TNFSF12-TNFSF13, OTUD1, SCPEP1, CD1C, MEX3A, TMEM150B, CEACAM3, ADA2, FOLR3, GRN, ASPNAT, TMEM38A, POU2F2, EBF4, ZBTB7B, IFIT1, RGS2, TFEB, MARCKS, ADGRE3, SGK1, SMKR1, DPY19L2, FMN1, GPR65, SPIB, ARPIN, LILRB3, OSBPL11, NOD2, RHBDF2, NCF1, GPR63, MEGF9, BASP1, SOWAHC, KDM7A, RLN3, MTSS1, ENHO, NFAM1, DES, KCNH3, TNFRSF8, EPOP, ITGAL, FCGR2A, KCNA5, LYZ, TLR1, CATSPER1, RRAS, EBI3, ACSM1, LY86, GIMAP8, GIMAP4, PTPRO, FCGR1A, NCR3LG1, CXCL16
Column: 12094_2023_3108_MOESM1_ESM.xlsx-Immune_infiltration_related_DEG-HVCN1
Caption: Supplementary file1 (XLSX 123 KB)

Paper: PMC9924891
